Paper: PMC13730967
Gene lists read by software from the paper's tables and supplementary files (Rummagene). Names were converted to human gene symbols, whatever the organism studied; row order is not kept.

Column: Table1.xlsx-Table_S3-Unnamed_1; Table1.xlsx-Table_S4-Unnamed_1; Table1.xlsx-Table_S5-Unnamed_1
Genes (9): SPP1, COL6A3, HSD17B13, SCGB3A2, CLCA2, RTKN2, IL1R2, VCAM1, ADAM28
